Gene lists read by software from the paper's tables and supplementary files (Rummagene). Names were converted to human gene symbols, whatever the organism studied; row order is not kept.

Genes (14): HIBCH TXNIP D2HGDH MFN2 L2HGDH TXN2 ETHE1 SLC25A1 TFAM POLG PINK1 MFF ECHS1 MFN1
Column: life-13-02234.nxml--Gene
Caption: extension was performed at 72 °C for 1 min to wrap up the program. **Table 1**  List of primers used in the course of the studyPGC-1αDnm1ParkinMFN1MFN2DRP1MFFFISPINK1TFAMβ-actinPOLG1Glutaredoxin1Peroxiredoxin 6Peroxiredoxin 3D2HGDHECHS1ETHE1HIBCHL2HGDHSLC25A1TXN2TXNIPMetallothionine 1Nrf2

Paper: PMC10672572
